Paper: PMC6416210
Source: Rummagene, which extracts columns of genes from supplementary tables. Genes are given as human symbols even where the study used another organism, and not in the table's order.

Column: fimmu-10-00386.nxml--Chemokines
Caption: of anti-tumor responses through inhibitory interactions with other cells and secretion of suppressive molecules (**Table 1**)  Chemokines implicated in regulating immune responses in melanomaCCL2CCL3-4CCL5CCL5, XCL1CCL20CCL21CCL22CXCL1,2,5CCL5, CXCL9 - 11CXCL12
Genes (6): CCL20, CCL22, CCL2, CCL21, CCL5, CXCL12
